Paper: PMC7960565
Gene lists read by software from the paper's tables and supplementary files (Rummagene). Names were converted to human gene symbols, whatever the organism studied; row order is not kept.

Column: v1.xml-Table_2-Unnamed_4
Genes (7): ATM NBN MSH6 BRIP1 CDH1 CHEK2 MSH2
